Paper: PMC6689211
Source: Rummagene, which extracts columns of genes from supplementary tables. Genes are given as human symbols even where the study used another organism, and not in the table's order.

Column: tnsci-10-168.nxml--Human_orthologue_and_genomic_location
Genes (11): OR4C12 ALDOA DYNLT1 ORM2 SAA1 OR7G2 STOML3 OR5B3 CTAG2 OR8K3 KLK1
